Gene lists read by software from the paper's tables and supplementary files (Rummagene). Names were converted to human gene symbols, whatever the organism studied; row order is not kept.

Genes (5): CCNE2, PCNA, MCM7, GAPDH, MCM2
Column: mbio.02277-21-st002.docx-0-Target_gene

Genes (101): USP43, PAWR, TOPBP1, ANAPC5, SAP30BP, DCP2, UBR4, ARHGEF10L, IBTK, C2CD2, CAVIN1, TFAM, SLX9, UTP14A, INF2, RELL1, ARVCF, AGGF1, SENP6, FRMD6, ZBTB21, LSG1, CDC23, SACK1G, GRWD1, LRWD1, ELP6, DONSON, ALMS1, ARHGAP35, RACGAP1, GID8, RECQL4, DCAF13, SENP5, STK11, NUMB, CSNK1A1, FBXO11, RPS6KA5, ZNHIT6, CAMSAP2, CDC26, MTBP, ASPM, ANAPC4, ELP4, RTN4, CDC16, BCR, NET1, RRP1B, GNA11, CDC27, CSNK1D, PIK3C2A, CHAMP1, GTF2B, KLC1, TES, TSG101, ESCO2, CSNK1A1L, YES1, PAK6, ESF1, FRMD5, ELP5, C2CD2L, ELP3, QSER1, TOLLIP, RPS6KB1, MRE11, NEDD4, CRTC3, SETD2, ZNF638, SUGP2, ARHGEF2, CDK7, TICRR, UBR5, POGZ, WDR47, SETD5, PKN2, GULP1, PUM1, ANAPC1, PIKFYVE, ECD, CDC123, CAMSAP1, TNRC6A, EML3, RHBDF1, TFB2M, PAK4, RB1, PSPC1
Column: mbio.02277-21-st001.docx-0-1

Genes (205): ODF2, SENP6, PEX1, PTCD3, LRWD1, SACK1G, OXSR1, BCR, TICRR, FAM135A, CRTC3, JMJD1C, MPHOSPH9, USO1, CDK11A, PTPN14, MAX, NFXL1, KLC1, SUGP2, NUB1, GTF3C3, BARD1, ARVCF, TFB2M, ZNF638, C2CD2, ABT1, TNRC6A, MSL1, RELL1, DCAF13, NPHP4, ANAPC2, VAC14, GTF2B, TIGD5, CSNK1A1, UBR5, TGS1, CDK5, CAMSAP2, STK11, ORC3, HJURP, LSG1, SBNO1, CDC16, NOA1, RBBP8, MAML3, ARHGAP35, RPS6KB1, PTPN21, FRMD6, STIM2, FTSJ3, ELP3, HIRA, GTF3C1, CDC26, HDAC6, SYDE2, NR1D1, SAP30BP, TCF25, RHBDF1, ANAPC16, YTHDF2, GTF2F1, CSNK1A1L, TTLL4, PAK6, GPATCH2L, CHTF18, GTF3C4, LIMK1, RAD50, TAB2, CHAMP1, TOPBP1, SH3BP4, RAE1, HDAC4, LUC7L2, ANAPC1, RRP1B, ASPM, PSME3IP1, PRR14L, ACOX1, ARMCX3, ELP4, ZNF215, ARHGEF2, POGZ, GRWD1, USP43, RECQL4, SUCO, GSR, ANAPC7, CAVIN1, UTP25, STRADA, CAB39, ERN1, CDC123, CAMSAP1, RPS6KA4, FRYL, WDR47, DENND2C, SECISBP2L, PATL1, MRE11, LIN7A, HACL2, SETD5, WDR12, NET1, INF2, CDK7, QSER1, ETV6, LLGL2, ELP2, ARHGEF40, WWC3, ZNHIT6, DAPK3, POGLUT2, FRMD5, AGGF1, TAB1, ARHGEF10L, NUMB, RECQL5, C2CD2L, ARHGEF10, ZNF318, IBTK, LENG8, DAP3, DLG1, TMEM33, CDC23, ESF1, ELP5, DCP2, HBS1L, AAR2, VRK1, SENP5, MTBP, CDYL, KDM3B, PRKAA1, MAP2K4, POP1, MAPKAP1, BOP1, PKN2, KSR2, MPHOSPH10, ERCC6L, ANAPC5, MTDH, BRCA1, EXPH5, PIKFYVE, PES1, ANAPC4, HEXIM1, WEE1, ANAPC10, ZBTB33, GID8, TIAL1, ELP6, FZR1, TFAM, ZNF770, NKRF, ZBTB21, CASK, DONSON, PHRF1, SACK1B, WWC1, TTF1, CDC27, CCNG1, TGIF1, RB1, CSNK1D, EHMT2, PUM1, RPS6KA5, BDP1, TYK2, SETD2, MRNIP, STAU1, GULP1
Column: mbio.02277-21-st001.docx-0-2

Paper: PMC8406179
